Gene lists read by software from the paper's tables and supplementary files (Rummagene). Names were converted to human gene symbols, whatever the organism studied; row order is not kept.

Genes (8): GAPDH TLR8 IL6 TLR3 IL15 IL10 IL18 TLR4
Column: Table_1.docx-0-Target_gene
Caption: 100 was used as a template for real-time PCR using specific primers presented in **Supplementary Table 1**  Click here for additional data file

Paper: PMC8240667
